Source: Rummagene, which extracts columns of genes from supplementary tables. Genes are given as human symbols even where the study used another organism, and not in the table's order.

Genes (48): ADAM11 ADAMTS19 ALDH3A2 BNC1 CACNB2 CCDC125 CORIN CRIP1 DGCR6 ECEL1 ENAM ETV1 FHL2 GPRC5B HOPX IL17RD IQGAP1 IRX3 ISOC1 KLHL31 LAMA4 LMOD2 MB NPPA PLCL1 PPP1R14C PRAG1 PTGFR RAP2C RCAN2 RXRG SLC16A12 SPHKAP STAT4 TECRL TGM2 TMEM163 TMEM71 TMTC1 TRDN TRH TRIM9 TRMT9B TSC22D1 TXNDC5 ZBTB42 ZNF619 ZNF717
Column: 40246_2025_907_MOESM5_ESM.xlsx-ST8_DEG_in_VUSvWT_CM-Unnamed_1

Paper: PMC12866568
